Paper: PMC13656422
Source: Rummagene, which extracts columns of genes from supplementary tables. Genes are given as human symbols even where the study used another organism, and not in the table's order.

Column: v1.xml-Table_2-Target_molecule_pathway
Genes (11): SLC2A3, ALDOA, PKM, TEAD1, MYC, SLC2A1, PGAM1, ENO1, TRIM59, PDK4, HK2
